Source: Rummagene, which extracts columns of genes from supplementary tables. Genes are given as human symbols even where the study used another organism, and not in the table's order.

Genes (6): HBG2, DNMT1, MIPEP, BCL11A, GATAD2A, KLF1
Column: 277_2025_Article_6277.nxml-Table_1-Gene

Paper: PMC12031963
